Paper: PMC7953709
Source: Rummagene, which extracts columns of genes from supplementary tables. Genes are given as human symbols even where the study used another organism, and not in the table's order.

Column: 12860_2021_Article_356.nxml--GENE
Caption: After 4 days of the EMTU (as depicted in Fig. **1**)  Primers sequencesACTA2DNAH9GAPDHMUC5ACDH2P63SNAI1SNAI2FN1TAGLNTNC18S
Genes (9): ACTA2 CDH2 DNAH9 FN1 GAPDH SNAI1 SNAI2 TAGLN TNC
